Paper: PMC4344553
Gene lists read by software from the paper's tables and supplementary files (Rummagene). Names were converted to human gene symbols, whatever the organism studied; row order is not kept.

Column: 10549_2015_3306_MOESM2_ESM.docx-0-Marker
Caption: Supplementary material 2 (DOCX 15 kb)Supplementary Table 1: Dilution, source/clone and pre-treatment for the antibodies used in this study
Genes (8): RAD51 TP53 ERBB2 EGFR KRT14 BRCA1 BARD1 BRCA2
